Paper: PMC2729193
Source: Rummagene, which extracts columns of genes from supplementary tables. Genes are given as human symbols even where the study used another organism, and not in the table's order.

Column: v1.xml-Table_1-Unnamed_3
Genes (6): ABCA1, CETP, LIPC, LIPG, LPL, PLTP
